Paper: PMC8700621
Source: Rummagene, which extracts columns of genes from supplementary tables. Genes are given as human symbols even where the study used another organism, and not in the table's order.

Column: cells-10-03478.nxml--Ensembl_ID; cells-10-03478.nxml--Gene_Symbol
Caption: should be observed in cases in which TNF induces the expression of those genes (**Table 4**)  Relation between DEG NPC, involved in groups I and II of GO BP with TNF based on data, found in literatureDLL4FGF19Activin-AWnt7aDKK1
Genes (7): CLDN7, PLVAP, KLHL14, MS4A6A, ZNF676, NLRP2, TNFSF15
